Gene lists read by software from the paper's tables and supplementary files (Rummagene). Names were converted to human gene symbols, whatever the organism studied; row order is not kept.

Genes (8): ALDH1A1, BCL2, BMAL1, CHEK1, DIO2, TG, TIMP1, VDR
Column: oncotarget-06-10978.nxml--Gene
Caption: those to the 17 benign samples from the first part of the study (Table **5**)  Altered transcript expression in PTC versus benign samples (combined PTC samples)Without consideration of clinical aggressivenessBCL2BMAL1CHEK1c-KITc-METPPARγTGTIMP1ALDH1VDRWith consideration of clinical aggressiveness: more aggressive PTC (group II in Tables 1,2)DIO2

Paper: PMC4484433
